Paper: PMC12748436
Gene lists read by software from the paper's tables and supplementary files (Rummagene). Names were converted to human gene symbols, whatever the organism studied; row order is not kept.

Column: 12672_2025_4011_MOESM2_ESM.xlsx-Venn_Data_Result-Unique_GSE67522
Genes (1596): A3GALT2 AADACL3 AADACL4 AARD ABCA10 ABCC6 ABHD12B ABHD14A ACAD11 ACBD7 ACCSL ACOT1 ACOT2 ACP7 ACSM4 ACSM6 ACTBL2 ACTG1 ACTRT1 ACYP2 ADAM29 AGMO AK4 AKR1B15 AKR1C2 ALG10B ALG11 ALKAL1 AMDHD2 AMH AMIGO3 AMTN AMY1A AMY1B AMY1C AMY2A AMY2B ANAPC1 ANGPTL5 ANKHD1-EIF4EBP3 ANKK1 ANKRD20A1 ANKRD30BL ANKRD34B ANXA8 ANXA8L1 AP3S2 AP5Z1 APBB3 APOBEC3A APOBEC3H APOC4 AQP12A AQP12B AQP7 ARGFX ARHGAP11B ARHGAP15 ARHGAP40 ARHGAP8 ARHGEF35 ARID3C ARL13A ARL14EPL ARL17A ARL17B ARL5A ARMS2 ARRDC5 ARSH ASAH2 ASCL4 ASIC3 ASTL ATP1A3 ATP6V1F ATRIP AWAT2 BACC1 BAGE3 BAGE4 BAGE5 BARHL2 BBC3 BCL3 BGLAP BLOC1S5 BNIP5 BOP1 BORCS8-MEF2B BPI BPIFB3 BPY2B BPY2C BSCL2 BSPH1 BSX C10orf120 C11orf52 C11orf91 C12orf71 C16orf90 C16orf96 C17orf107 C18orf32 C19orf38 C19orf67 C1QL2 C1QL3 C1QL4 C1QTNF5 C1QTNF8 C1QTNF9 C1QTNF9B C1orf146 C2CD4D C2orf66 C2orf78 C4B C4orf51 CA13 CACNA1A CALM2 CALM3 CASC3 CATIP CATSPER4 CCDC166 CCDC175 CCDC180 CCDC183 CCDC188 CCDC200 CCDC39 CCDC73 CCDC74A CCDC74B CCER2 CCL14 CCL15 CCL3 CCL3L1 CCL3L3 CCL4L1 CCNI2 CCT3 CD164L2 CD200R1L CD300E CD300LD CD302 CD68 CDCP2 CDH23 CDHR4 CDK11A CDK11B CDK3 CDR2 CDY1B CDY2A CDY2B CEACAM16 CEACAM20 CELA2A CENPP CENPVL2 CEP170 CERKL CERS1 CES1 CFAP141 CFAP144 CFAP77 CFHR1 CGB1 CGB2 CGB3 CGB5 CGB7 CGB8 CGNL1 CHMP3 CHMP4A CHRFAM7A CIBAR2 CIMIP7 CIT CKMT1A CKMT1B CLCNKA CLDN22 CLDN24 CLEC17A CLEC18A CLEC18B CLEC2A CLEC3B CLEC6A CLEC9A CLPSL1 CLPSL2 CLRN2 CNGA2 CPLX4 CPSF4L CPT1B CPZ CRIPTO CRIPTO3 CRPPA CSAG3 CSH2 CSKMT CSNK1A1L CT45A1 CT45A2 CT45A3 CT45A5 CT45A6 CT47A1 CT47A11 CT47A6 CT47A7 CTAG1A CTAG1B CTAGE15 CTAGE6 CTAGE9 CTNND1 CTRB1 CTXN2 CXorf49 CXorf51B CXorf66 CYP21A2 CYP26C1 CYP2D7 CYP3A7 CYP4A22 CYP51A1 DAZ1 DAZ2 DAZ3 DAZ4 DBNDD2 DBNL DBX1 DBX2 DCANP1 DCDC1 DCDC2C DDI2 DDR1 DDTL DDX39B DDX47 DEFA1 DEFA1B DEFA3 DEFB103A DEFB103B DEFB104A DEFB104B DEFB105A DEFB105B DEFB106A DEFB106B DEFB107A DEFB107B DEFB110 DEFB112 DEFB115 DEFB116 DEFB128 DEFB130A DEFB131A DEFB136 DEFB4A DEMA1 DGAT2L6 DGCR6 DGCR8 DHRS4 DHRS4L2 DMRTC1 DMRTC1B DNAAF19 DNAJC25 DNAJC25-GNG10 DPPA3 DPRX DTX2 DUSP29 DUSP8 DUX3 DUX5 DUXA DYNAP DYNLT4 DYTN EBLN1 EBNA1BP2 ECT2L EEF1B2 EEF1G EEF2K EFCAB3 EGFL8 EIF3CL EIF4A1 EIF4E1B EIF4EBP3 EIF5AL1 ENO4 ENTPD8 EPN2 EPPIN ERAS ERICH6B ERVV-2 ESRP2 ETDB ETV3L EVX2 F8A1 F8A2 F8A3 FABP12 FABP9 FADS1 FAHD2B FAM133B FAM151B FAM156A FAM156B FAM177A1 FAM177B FAM180A FAM180B FAM209A FAM227A FAM25A FAM25C FAM25G FAM86B1 FAM89A FBXO41 FBXO48 FCGR3A FEZF1 FFAR3 FIGNL2 FKBP1A FLRT2 FOXB2 FOXD4L1 FOXD4L3 FOXD4L4 FOXD4L6 FOXI2 FOXI3 FOXL2NB FRG1 FRG2 FRG2B FRG2C FRMPD2 FTMT FZD8 GABRE GAGE10 GAGE12B GAGE12C GAGE12D GAGE12F GAGE12G GAGE12H GAGE12I GAGE12J GAGE2A GAGE2B GAGE2C GAGE2E GAGE4 GAGE5 GAGE6 GAGE7 GAGE8 GALNT4 GBA1 GBP7 GCOM1 GCSH GDF1 GDF6 GDPD4 GFRAL GIMD1 GJA9 GJC3 GLB1 GLIPR1L2 GLT6D1 GLYATL3 GMPPB GOLGA6B GOLGA6C GOLGA6D GOLGA6L1 GOLGA6L22 GOLGA6L9 GOLGA8B GOLGA8O GPR108 GPR119 GPR139 GPR142 GPR148 GPR149 GPR152 GPR179 GPRASP2 GPX6 GRIFIN GRM7 GRXCR2 GSDMA GSTA2 GSTA5 GSTT2B GTF2H2 GTF2H2C_2 H2AB1 H2AB3 H2AC1 H2AC11 H2AC12 H2AC13 H2AC18 H2AC19 H2AC20 H2AC21 H2AC7 H2BC18 H2BC26 H2BW1 H3-5 H3C10 H3C12 H3C13 H3C14 H3C4 H4C12 H4C14 H4C15 H4C16 H4C2 H4C3 H4C6 HARS1 HAUS4 HBA1 HBA2 HBG1 HBG2 HCAR2 HEPACAM HEPHL1 HEPN1 HERC3 HES3 HFE HIGD2B HLA-DQA2 HLA-DRB3 HLA-DRB5 HMSD HMX3 HNRNPA1L2 HNRNPCL1 HNRNPCL2 HNRNPCL3 HNRNPH2 HOXA9 HOXD3 HRNR HSD17B13 HSFX1 HSFX2 HSFY1 HSFY2 HSPA1A HSPA1B HSPA8 HTR3D HTR3E IFI30 IFIT1B IFITM5 IFNA13 IFNA6 IFNL3 IGF2 IGFL3 IGFL4 IGSF23 IL17REL IL31 INCA1 INKA2 INS-IGF2 IQCJ IRX6 ITGB6 ITLN2 JMJD7 JMJD7-PLA2G4B JPH4 KAT14 KBTBD13 KCNJ12 KCNK18 KCTD14 KCTD7 KCTD8 KIF4B KIR2DL5B KIR3DL2 KLHL30 KLHL38 KLK9 KLRC1 KLRC2 KPNA7 KRT17 KRT26 KRT28 KRT34 KRT39 KRT6C KRTAP10-1 KRTAP10-10 KRTAP10-12 KRTAP10-2 KRTAP10-3 KRTAP10-4 KRTAP10-5 KRTAP10-7 KRTAP10-8 KRTAP10-9 KRTAP12-1 KRTAP12-2 KRTAP12-3 KRTAP12-4 KRTAP13-2 KRTAP13-3 KRTAP13-4 KRTAP15-1 KRTAP16-1 KRTAP19-2 KRTAP19-4 KRTAP19-5 KRTAP19-6 KRTAP19-7 KRTAP2-2 KRTAP2-3 KRTAP20-1 KRTAP20-2 KRTAP20-3 KRTAP21-1 KRTAP21-2 KRTAP21-3 KRTAP22-1 KRTAP22-2 KRTAP23-1 KRTAP24-1 KRTAP25-1 KRTAP26-1 KRTAP27-1 KRTAP5-1 KRTAP5-10 KRTAP5-11 KRTAP5-3 KRTAP5-4 KRTAP5-5 KRTAP5-6 KRTAP5-7 KRTAP6-2 KRTAP6-3 KRTAP9-1 KTI12 LBHD1 LBX2 LCE1A LCE1C LCE1D LCE2A LCE2C LCE3B LCE3C LCE3E LCE6A LCN9 LDLRAD1 LDLRAD2 LEFTY2 LGALS16 LGALS7 LGALS7B LGALS9B LGALS9C LHB LHFPL7 LIMS3 LINGO4 LIPK LIPM LIPN LONP2 LRCOL1 LRIT2 LRIT3 LRRC10 LRRC14B LRRC24 LRRC26 LRRC3 LRRC30 LRRC37A LRRC3C LRRC70 LRRC8C LRRIQ4 LRRTM3 LRWD1 LY6G5B LY6G6D LY6G6F LYPD2 LYZL2 MAB21L1 MAGEA2 MAGEA2B MAGEA3 MAGEA9B MAGEB10 MAGEB16 MAGED4 MAGED4B MAGOH MAP2K3 MATN2 MBD3L3 MBD3L4 MBD3L5 MBOAT4 MCCD1 MDP1 MED18 MED21 MEIOB MEMO1 METTL16 METTL2A MFRP MFSD2B MINAR2 MINDY4 MISP3 MKRN2OS MMP23B MMS22L MPC1L MRGPRD MRGPRE MRGPRG MROH5 MRPL53 MRPS24 MS4A10 MS4A13 MSGN1 MSH5 MSL3B MSMP MT1A MT1B MTCL3 MTHFS MTMR8 MUC21 MUSTN1 MXD4 MYBPHL MYCBP MYMK MYO18A NANOGNB NAT8 NBPF10 NBPF11 NBPF14 NBPF15 NBPF6 NBPF9 NCCRP1 NCMAP NDUFAF6 NDUFC2 NDUFS5 NDUFS8 NEIL1 NELFE NHEJ1 NHLRC1 NKX2-4 NME1-NME2 NME2 NMS NOMO1 NOMO2 NOP56 NOTO NPIPB3 NPIPB5 NPS NPSR1 NPY4R NR1D1 NRBP2 NRN1L NT5C1B NTF4 NTMT2 NUAK2 NUDT4B NUDT8 NUPR2 NUTM2A NUTM2F NWD1 NXF2 NXF2B NXPE2 OC90 OCSTAMP OMG OPN1LW OPN1MW OPN1MW2 OR10A2 OR10A6 OR10A7 OR10AD1 OR10AG1 OR10G2 OR10G3 OR10G4 OR10G7 OR10G8 OR10G9 OR10H4 OR10H5 OR10J5 OR10K1 OR10K2 OR10P1 OR10Q1 OR10R2 OR10S1 OR10T2 OR10V1 OR10W1 OR10X1 OR11G2 OR11H1 OR11H12 OR11H6 OR11L1 OR13A1 OR13C3 OR13C5 OR13C9 OR13D1 OR13F1 OR13G1 OR13H1 OR13J1 OR14A16 OR14C36 OR14I1 OR1B1 OR1E2 OR1J1 OR1K1 OR1L1 OR1L3 OR1L4 OR1L6 OR1L8 OR1M1 OR1N2 OR1S1 OR1S2 OR2A1 OR2A12 OR2A14 OR2A2 OR2A25 OR2A42 OR2A5 OR2A7 OR2AE1 OR2AG1 OR2AG2 OR2AK2 OR2AT4 OR2B11 OR2D2 OR2G2 OR2G3 OR2G6 OR2L3 OR2L8 OR2M2 OR2M3 OR2M5 OR2M7 OR2T1 OR2T10 OR2T11 OR2T12 OR2T27 OR2T29 OR2T3 OR2T33 OR2T34 OR2T35 OR2T4 OR2T5 OR2T6 OR2T8 OR2W3 OR2Y1 OR2Z1 OR4A15 OR4A16 OR4A47 OR4A5 OR4B1 OR4C11 OR4C12 OR4C13 OR4C15 OR4C16 OR4C3 OR4C45 OR4C46 OR4C6 OR4D10 OR4D11 OR4D5 OR4D6 OR4D9 OR4E2 OR4F15 OR4F16 OR4F17 OR4F21 OR4F29 OR4F3 OR4F5 OR4F6 OR4K1 OR4K14 OR4K15 OR4K17 OR4K2 OR4K5 OR4L1 OR4M1 OR4M2 OR4N2 OR4N4 OR4N5 OR4P4 OR4Q3 OR4S1 OR4X1 OR4X2 OR51A4 OR51D1 OR51F1 OR51F2 OR51G1 OR51G2 OR51L1 OR51Q1 OR51S1 OR51T1 OR51V1 OR52A5 OR52B2 OR52B4 OR52B6 OR52E2 OR52E4 OR52E6 OR52E8 OR52H1 OR52I1 OR52I2 OR52J3 OR52K1 OR52K2 OR52L1 OR52M1 OR52N1 OR52N2 OR52N4 OR52N5 OR52R1 OR52W1 OR56A1 OR56A3 OR56A4 OR56A5 OR56B1 OR56B4 OR5A1 OR5A2 OR5AC2 OR5AK2 OR5AN1 OR5AP2 OR5AR1 OR5AS1 OR5AU1 OR5B12 OR5B17 OR5B2 OR5B21 OR5C1 OR5D14 OR5D16 OR5D18 OR5F1 OR5H14 OR5H15 OR5H2 OR5H6 OR5K2 OR5K3 OR5K4 OR5L1 OR5M1 OR5M10 OR5M11 OR5M3 OR5M8 OR5M9 OR5T1 OR5T2 OR5T3 OR5W2 OR6B2 OR6B3 OR6C1 OR6C3 OR6C4 OR6C65 OR6C68 OR6C74 OR6C75 OR6C76 OR6F1 OR6K2 OR6K3 OR6M1 OR6N2 OR6P1 OR6Q1 OR6S1 OR6T1 OR6V1 OR6X1 OR6Y1 OR7D4 OR7G1 OR7G2 OR7G3 OR8A1 OR8B12 OR8B3 OR8B4 OR8D4 OR8G5 OR8H1 OR8H2 OR8I2 OR8J1 OR8J3 OR8K1 OR8K3 OR8K5 OR8S1 OR8U1 OR8U3 OR8U8 OR8U9 OR9A2 OR9A4 OR9G1 OR9G4 OR9G9 OR9I1 OR9K2 OR9Q1 OR9Q2 ORM2 OSTN OTOA OTOL1 OTOP1 OTUB1 OTUD6A OVCA2 OVCH1 P2RY11 PABPC1L2A PABPC1L2B PABPC4 PABPN1L PADI6 PAGE2 PAGE2B PAGE3 PAH PALM2AKAP2 PATE3 PATE4 PCDH11Y PCDH20 PCDHA1 PCDHA11 PCDHA12 PCDHA13 PCDHA3 PCDHA6 PCDHA7 PCDHA8 PCDHB10 PCDHGA11 PCDHGA12 PCDHGA2 PCDHGA5 PCDHGA6 PCDHGA7 PCDHGB1 PCDHGB2 PCDHGB3 PCDHGB4 PDCL3 PDE4C PDF PDIA5 PEAK3 PEDS1 PEDS1-UBE2V1 PER1 PFDN6 PGA3 PGA4 PGA5 PGAM4 PGBD3 PIGY PILRB PISD PIWIL3 PKD1 PKD1L3 PLA2G10 PLEKHD1 PLEKHJ1 PLET1 PLGLB1 PLGLB2 PLSCR3 PLSCR5 PMS2 PNMA5 POLR2J3 POLR2M POTEA POTEB3 POTEC POTED POTEE POTEF POTEG POTEH POTEI POTEJ POU5F1 PPAN PPAN-P2RY11 PPIAL4A PPIAL4C PPIAL4G PPP1R2B PPP1R3G PPP1R42 PPT2 PRAC2 PRAMEF1 PRAMEF14 PRAMEF15 PRAMEF17 PRAMEF18 PRAMEF19 PRAMEF2 PRAMEF20 PRAMEF22 PRAMEF4 PRAMEF5 PRAMEF6 PRAMEF7 PRAMEF8 PRB2 PRKRIP1 PROB1 PRODH PROKR1 PRR20A PRR20B PRR20C PRR20E PRR21 PRR23A PRR23B PRR23D1 PRR27 PRR4 PRR5-ARHGAP8 PRRT1 PRSS1 PRSS38 PRSS48 PRSS56 PRSS57 PSG8 PSMA6 PSMB11 PSME2 PTCHD3 PTF1A PTGES3L-AARSD1 PTPRQ PTX4 PYCR2 PYDC2 QRFP RAB19 RAB34 RAB41 RAB4A RAB5IF RAB6C RAB6D RABL2A RABL2B RACK1 RAD51AP2 RAET1G RAET1L RASA4 RBMX RBMXL3 RBMY1A1 RBMY1B RBMY1D RBMY1E RBMY1F RBMY1J RDH14 REP15 RESP18 RFLNA RFPL4A RFPL4B RGPD1 RGPD2 RGPD3 RGPD5 RGPD8 RHCE RHEX RHOXF2 RHOXF2B RIC8A RIMBP3 RIMBP3B RIMBP3C RINL RNASE10 RNASE12 RNASE8 RNASE9 RNASEK RNF113B RNF222 RNF225 RPEL1 RPL10 RPL13 RPL13A RPL17 RPL18A RPL21 RPL23 RPL26 RPL28 RPL4 RPL5 RPL7A RPP21 RPS13 RPS2 RPS20 RPS26 RPS3A RPS4Y2 RPSA RPSA2 RRM2 RSPH10B RSPH10B2 RTL10 RTL4 RTL8B RTP2 RUFY4 RUMY1 RUMY2 RUMY4 RUNX1 RXFP4 SAA1 SAA2 SAA4 SAMD7 SAPCD1 SATL1 SBK2 SCGB1C1 SCGB1C2 SCGB1D4 SCHIP1 SCLT1 SCNM1 SCRT2 SCX SDCBP2 SDIM1 SEBOX SELENOV SERF1A SERF1B SERF2 SERINC4 SERPINA11 SERPINE3 SFTPA1 SGK3 SH2D7 SIGLEC12 SIGLEC14 SKOR2 SLC10A5 SLC10A6 SLC16A12 SLC16A3 SLC22A10 SLC25A52 SLC26A5 SLC2A14 SLC2A7 SLC35B2 SLC35E2B SLC35G4 SLC35G5 SLC35G6 SLC36A3 SLC38A8 SLC9A4 SLC9B1 SLC9C1 SLFN14 SLX1A SLX1B SMCO2 SMG1 SMIM10L2B SMIM23 SMIM45 SMN1 SMN2 SMPD4 SNURF SOWAHB SOWAHD SPACA5 SPACA5B SPAG11B SPANXA1 SPANXC SPANXD SPANXN1 SPANXN2 SPANXN3 SPANXN4 SPANXN5 SPATA31A1 SPATA31A5 SPATA31A6 SPATA31A7 SPATA31C1 SPATA31D1 SPATA31D3 SPATA31D4 SPDYC SPDYE1 SPDYE2B SPDYE3 SPDYE4 SPDYE6 SPDYE8 SPEG SPIN2B SPINK14 SPINK8 SPINK9 SPINT4 SPMIP7 SPON2 SPRR2D SPRR2E SPRR2F SRSF2 SRSF9 SSX2 SSX4 SSX4B SSX5 SSX7 ST7 STMND1 STON1-GTF2A1L STRA8 STRC SULT1A3 SULT1A4 SULT1C3 SULT6B1 SUMO2 SUPT20HL1 SUPT20HL2 SYNE3 SYNJ2BP SYVN1 TAAR6 TAC4 TAFA3 TARM1 TARS2 TAS1R3 TAS2R20 TAS2R30 TAS2R31 TAS2R42 TAS2R43 TAS2R46 TAS2R60 TAX1BP3 TBC1D26 TBC1D3B TBC1D3C TBC1D3F TBPL2 TCAF2 TCEAL5 TCEAL6 TCF23 TCHHL1 TCP1 TEKT4 TEN1 TEX13C TGFBR3L TGIF2LX THOC3 THSD1 TICAM2 TIMCC TM4SF19 TMC3 TMED7 TMEFF1 TMEM164 TMEM179B TMEM183A TMEM191B TMEM202 TMEM215 TMEM229A TMEM233 TMEM236 TMEM240 TMEM244 TMEM247 TMEM278 TMEM35B TMEM81 TMEM82 TMEM89 TMEM94 TMIGD1 TMOD4 TMPPE TMPRSS11A TMPRSS11F TMPRSS7 TMPRSS9 TMSB15A TNFRSF6B TNFSF12 TNFSF12-TNFSF13 TOMM20L TOMM6 TOMM7 TOPAZ1 TP53TG3 TPRX1 TPT1 TPTE2 TRAPPC4 TREX1 TREX2 TRIM34 TRIM39 TRIM43 TRIM43B TRIM48 TRIM49 TRIM49B TRIM49C TRIM49D1 TRIM49D2 TRIM6-TRIM34 TRIM60 TRIM64 TRIM64C TRIM73 TRIM74 TRPV1 TSPAN19 TSPY2 TSPY3 TSPY4 TSPY8 TTC21B TTC24 TTC3 TUBA3C TUBA3D TUBA3E TUBB8 TXNDC5 TXNRD3 TYW1B UBD UBE2V1 UBTFL1 UBXN6 UCK2 UGT1A10 UGT1A3 UGT1A4 UGT1A5 UGT1A7 UGT1A8 UGT1A9 UGT2A1 UGT2A2 UGT2B10 UGT2B11 UGT3A2 UNCX UPK3BL1 UQCRH UQCRHL URAD USP15 USP17L2 USP17L24 USP17L26 USP17L27 USP17L29 USP17L30 USP17L5 USP50 USP6 VAX1 VCX VCX3A VCX3B VCY VCY1B VHLL VMA12 VSIG8 VSTM2B VSTM5 VSX2 VTN VWC2L WASHC1 WASHC2C WDR33 WEE2 WNT3 WNT3A WSCD1 XAGE1B XAGE5 XCL2 XKR3 XKR5 XKR9 YIPF7 YY2 ZAR1L ZBTB35 ZC3H11A ZC3H12A ZFHX3 ZIM2 ZNF177 ZNF181 ZNF20 ZNF263 ZNF280D ZNF285 ZNF37A ZNF410 ZNF433 ZNF454 ZNF479 ZNF487 ZNF534 ZNF561 ZNF648 ZNF676 ZNF679 ZNF69 ZNF695 ZNF699 ZNF705A ZNF705B ZNF705D ZNF707 ZNF714 ZNF716 ZNF727 ZNF735 ZNF737 ZNF761 ZNF768 ZNF773 ZNF790 ZNF799 ZNF816 ZNF841 ZNF845 ZNF846 ZNF860 ZNF878 ZNF98 ZNG1A ZNG1B ZNG1E ZNG1F ZP3 ZSCAN5B

Column: 12672_2025_4011_MOESM2_ESM.xlsx-Table_EMT-Gene_Symbol
Genes (61): AQP5 BDNF BRD2 BRD4 CAV1 CCN2 CD24 CD44 CDH1 CDH11 CDH2 CDKN2A CLDN4 CLDN7 COL3A1 COL6A3 CXCL12 DCN ESRP1 FAP FGF2 FGFR1 FN1 HTRA1 ID2 IL6 JUP KRT14 KRT18 KRT8 LOXL2 LUM MMP14 MMP16 MMP2 MMP3 MMP9 MYBL2 OCLN ONECUT2 PDCD1 PDGFRB PKP3 POSTN SFRP4 SIM2 SIX1 SMAD2 SMAD4 SNAI1 SNAI2 SPARC TGFB1 THBS1 TNC TP63 TWIST1 VIM WNT5A ZEB1 ZEB2

Column: 12672_2025_4011_MOESM2_ESM.xlsx-Table_S1-Gene_Symbol
Genes (24): CAV1 CD24 CDH11 CDH2 CDKN2A CLDN7 CXCL12 DCN FN1 IL6 KRT8 MMP14 MMP3 MMP9 PKP3 SFRP4 SIX1 TGFB1 TP63 TWIST1 VIM WNT5A ZEB1 ZEB2

Column: 12672_2025_4011_MOESM2_ESM.xlsx-CCC_vs_NC-Gene_symbol
Genes (244): AARS1 ABLIM1 ACLY ACO2 ACTA2 AHCY AMD1 ANAPC5 ANP32A ANXA1 ANXA5 AP2B1 AP2M1 APP ARIH2 ATF4 ATP1B1 ATP6V0E1 ATP6V1B2 BCAP31 BGN BHLHE40 BTG1 BTG2 C1D CALU CANX CBX3 CCL5 CCND2 CCT4 CCT7 CCT8 CD9 CDH1 CHD4 CIRBP CNPPD1 CSE1L CSTB CTBP2 CTSA CTSB CTSD CYC1 CYP2A6 CYP2E1 DAP DDX24 DEK DNAJA1 DNAJB1 DSP DSTN DUSP1 DYNLL1 EIF2S1 EIF3F EIF5B ENO1 EPHB3 EPRS1 ERH ERP29 FAM120A FLNA FTH1 FUS GLUL GNAI3 GNB1 GOT2 GPNMB GPX4 GRN GSN GSTP1 GUCA1A GUK1 H2AZ1 HAX1 HDGF HLA-DPB1 HLA-E HMGB1 HNRNPA0 HNRNPC HNRNPM HNRNPU HSPA6 HSPA9 HSPD1 IGFBP7 ILF2 IMMT IPO7 ITGB5 JUP KARS1 KDELR1 KHDRBS1 KPNA2 KXD1 LAMC1 LAMP2 LAPTM4A LASP1 LGMN LITAF LMAN2 LRP1 LRPAP1 M6PR MARCKSL1 MFN2 MLEC MMP2 NACA NDRG1 NFE2L1 NMT1 NONO NUCB1 NUDC OS9 PAICS PALLD PARK7 PCNA PDHA1 PFN1 PHB1 PIP4K2B PITPNA PKM PLD1 PLD3 PLOD1 PLP2 POLD2 PPIB PPM1G PPP1CA PPP1CC PPP1R7 PPT1 PRDX2 PRKCSH PRPF8 PSAP PSMA7 PSMB1 PSMB2 PSMB7 PSMC4 PSMD13 PSMD2 PSMD8 PTP4A1 PTPN21 PTTG1IP PXN RAB11A RAB14 RAD21 RAD23A RAN RAP1B RBBP7 RCN1 RERE RFC2 RHOA RHOC RNF114 RNPS1 RPL10A RPL27 RPL30 RPL31 RPL34 RPL7 RPL9 RPLP0 RPLP1 RPLP2 RPN1 RPS15 RPS18 RPS24 RPS27 RPS27A RPS29 RRBP1 S100A11 SARAF SART3 SCD SDHA SEPHS2 SERP1 SERPING1 SF3B2 SLC25A3 SLC2A1 SLC3A2 SLC7A5 SMARCC1 SNRNP70 SNRPD2 SON SPARC SPARCL1 SPTBN1 SRRM1 SSB SSR2 SSRP1 STARD7 STMN1 STOM STRAP SYPL1 TAF10 TARS1 THRA TMEM59 TMX2 TRIM28 TSPAN3 TUBA1B TUFM TXNIP UBA1 UBB UBE2L3 USP22 USP9X VCL WARS1 XRCC6 YWHAH YWHAZ ZYX

Column: 12672_2025_4011_MOESM2_ESM.xlsx-NE_vs_CC-Gene_symbol
Genes (834): AASDHPPT ABCA8 ABLIM1 ACAA1 ACAT1 ACKR1 ACOX2 ACP3 ACSL1 ACTR1A ACVR1B ADAM8 ADD1 AGTR1 AIM2 AK1 AKAP11 AKR1B10 ALDH3A2 ALDH9A1 ALOX12 ALOX12B ALOX15B ALOX5AP AMD1 AMFR ANGPT2 ANK2 ANP32E ANXA1 AOC3 AOX1 APC APOBEC3B APOC1 APOD AQP1 AREG ARHGAP4 ARHGAP6 ARHGEF12 ARL1 ARL2 ARL4A ARL4D ARL6IP5 ARPC1B ARTN ASPA ATP1A2 ATP4A ATP5MG ATP6V0E1 AURKA AVPR1A AVPR1B BAIAP2 BAZ2A BBOX1 BCAP29 BCHE BCLAF1 BIRC5 BLNK BLVRA BNIP3 BRCA1 BRCA2 BST2 BTF3 BTRC BUB1B C17orf75 C7 CA9 CACNA1G CALCRL CALD1 CAPN7 CAPZA2 CASQ2 CAST CAT CAV1 CAV2 CBR3 CCDC6 CCL16 CCN5 CCNB2 CCNE2 CCNF CCNG2 CCR1 CCR2 CD1C CD1E CD2BP2 CD36 CD4 CD59 CD81 CD9 CD99 CDA CDC20 CDC25A CDC25B CDC25C CDC45 CDC6 CDC7 CDH19 CDH6 CDK1 CDK10 CDK2 CDKL1 CDKN2A CDKN2C CDO1 CEACAM1 CEACAM7 CEL CELSR3 CENPE CENPF CEP135 CFD CHAF1A CHAF1B CHEK1 CHKA CHL1 CHMP2B CILP CIRBP CITED2 CKS1B CKS2 CLCA2 CLCN3 CLDN5 CLEC10A CLINT1 CLSTN3 CLTB COBLL1 COG5 COL10A1 COL11A1 COL17A1 COL21A1 COPS2 COX7A1 CPA3 CPNE3 CPQ CPVL CRABP2 CREBL2 CRELD1 CRHBP CRISP3 CRK CROCC CROT CRTAP CRTC1 CSDE1 CSRP1 CSRP2 CST3 CSTB CTDSPL CTNNB1 CTSK CUL3 CUX1 CX3CR1 CXCL12 CXCL13 CXCL8 CXCR2 CYP11A1 CYP27B1 CYP2A7 CYP2C18 CYP3A5 CZIB DBI DCLK1 DCN DCTN3 DDAH2 DDIT4 DEGS1 DHFR DIAPH2 DIO2 DIO3 DKK1 DKK4 DLGAP5 DMXL1 DNAJA1 DNAJB1 DNAJB4 DNASE1L3 DNMT1 DOCK1 DPEP1 DPP4 DPP6 DPT DPYS DRAP1 DSC1 DSC2 DSG1 DSG3 DSTN DTNA DUSP1 DUSP14 DUSP3 DUSP9 DYNLL1 DYNLT3 E2F1 E2F3 ECM2 EDN2 EDN3 EDNRA EDNRB EEA1 EFEMP2 EFNA1 EFNB2 EFNB3 EIF1 EIF3A EIF3F EIF4E ELK4 ELOVL6 EML1 EML3 EMP1 ENC1 ENDOU ENO2 ENTPD1 ENTPD6 EPB41L3 EPCAM EPHA1 EPHA3 EPHB3 EPHB6 EREG ERLIN1 ESR1 ETF1 EVPL EXO1 EZH2 EZR F10 F11 F13A1 FAM107A FAM50A FAM8A1 FANCA FANCG FAS FAU FBLN1 FBLN2 FBLN5 FCGBP FEN1 FGF1 FGF7 FGFBP1 FGFR2 FHL1 FLT3LG FMOD FOSB FOXD1 FOXM1 FXYD1 FZD1 GAB1 GABARAP GAD1 GAMT GAS6 GAS7 GATB GATD3 GATM GCHFR GEM GHR GINS1 GJA1 GLUL GNG11 GOLGA2 GOLGA4 GOLGA6A GPR19 GPRASP1 GPX3 GRIA2 GRK1 GRK5 GSN GSTA4 GSTM5 GTF2B GTF3C1 GTSE1 GUK1 GULP1 GUSB H2AX H3C2 HACL2 HADHA HAPLN1 HBEGF HDAC4 HDAC5 HDLBP HEBP2 HIC1 HLA-DOA HLF HMCES HMGB3 HMGCR HMGCS1 HNMT HOXA11 HOXC11 HOXC4 HOXC6 HPGD HPGDS HPRT1 HSPB1 HTR2B ICAM4 IDE IER2 IFNA10 IFT88 IGF2BP3 IGFBP5 IGSF6 IL11 IL12RB2 IL18 IL1R2 IL2 ILK IMPDH2 INPP5A IQGAP1 ISG15 ISG20 ISL1 ITGB5 ITM2A ITPKB ITPR1 ITPR2 JAK2 JUN JUNB KAT2B KCNC3 KCNJ4 KCTD17 KDR KEL KIF11 KIF14 KIF22 KIF23 KIF3B KLF10 KLK11 KLK13 KLK6 KLK7 KLK8 KLKB1 KNTC1 KPNA2 KRT1 KRT10 KRT13 KRT18 KRT19 KRT2 LAMA2 LAMP1 LAMP2 LANCL1 LAPTM4A LAPTM4B LDB2 LDOC1 LHX2 LIG1 LIPT1 LMNA LMNB1 LPAR1 LRP10 LRRC17 LRRC23 LY6G6C LYN LYPD3 LYRM1 LYST MACF1 MAD2L1 MAEA MAF MAFF MAL MAOB MAP2K4 MAP4 MAPK10 MAPRE2 MARCKSL1 MAT2A MAX MBNL2 MCL1 MCM2 MCM3 MCM5 MCM6 MDC1 ME1 MEIS2 MELK MEOX1 MEOX2 MEST MGST2 MIOS MIPEP MITF MLF1 MMP1 MMP10 MMP12 MMP3 MMP7 MMP9 MMRN1 MNAT1 MPDZ MPHOSPH9 MPST MPZL2 MSLN MSX1 MTHFD1 MTHFD2 MUC1 MXD1 MYBL2 MYH11 MYL3 NAALADL1 NACA NAP1L3 NASP NAV3 NBL1 NCAPD2 NCK2 NDC80 NDEL1 NDP NDRG2 NDUFB8 NDUFC1 NEBL NEFM NEK2 NFATC4 NME5 NMU NOTCH2 NOVA1 NPEPPS NPRL3 NPY1R NR0B1 NR3C1 NR3C2 NRG1 NRG2 NSA2 NT5E NTF3 NUP62 OAT OAZ2 OCA2 OCM2 OMD OPN1SW OPTN OR2F1 ORC1 OSBPL1A OVOL1 P3H4 P4HB PAFAH1B1 PALLD PARM1 PARP1 PAX6 PCDHB11 PCLAF PCNA PCSK2 PCYOX1 PDE1A PDE2A PDGFRA PEA15 PER2 PEX3 PEX6 PFDN5 PGM5 PGR PHACTR2 PHYHIP PI3 PITPNA PITX1 PJA2 PKMYT1 PKP1 PLAGL1 PLCD1 PLD1 PLK1 PLK2 PLK4 PLOD2 PLSCR1 PLSCR2 PNLIPRP1 POLA2 POLD1 POLE2 POLQ PPIC PPL PPM1G PPP1CB PPP1R26 PPP1R3C PPP1R7 PPP2R5A PPP2R5D PRCP PRDM2 PRELP PROS1 PRRX1 PRSS2 PRSS3 PSAP PSMB2 PSMC3IP PSMD6 PTEN PTGER2 PTGIS PTH1R PYGM RAB11A RAB14 RAB5A RAD51 RAD51AP1 RAD54L RALB RALBP1 RANBP9 RAPGEF2 RARG RASSF2 RBL1 RBM5 RCAN2 RECK RENBP REV3L RFC3 RFC4 RFC5 RFX2 RHOA RIBC2 RIOK3 RIT2 RNASE4 RNASEH2A RNF10 RNF103 RNF14 RNH1 ROR1 RPL10A RPL11 RPL12 RPL14 RPL18 RPL19 RPL29 RPL30 RPL31 RPL32 RPL35 RPL36AL RPL8 RPL9 RPS10 RPS14 RPS16 RPS25 RPS27A RPS5 RPS6 RPS6KA1 RRM2 RTL8C RYR1 S100A12 S100A4 S100A7 SAC3D1 SACM1L SCAMP1 SCARB2 SCEL SCGB1D2 SCN7A SCNN1B SCNN1G SCP2 SDHD SEC24B SELENOP SELP SEMA5A SENP6 SERPINF1 SETDB1 SETMAR SFRP1 SFRP4 SGK1 SH3BGRL SH3BP5 SHC3 SHOC2 SIM2 SIPA1L1 SIT1 SIX1 SKP1 SKP2 SLC11A2 SLC15A1 SLC16A1 SLC16A6 SLC16A7 SLC18A2 SLC29A2 SLC30A9 SLC35A1 SLC49A3 SLC4A7 SLC5A1 SLC6A4 SLC6A8 SLCO2A1 SLIT3 SLK SLPI SMARCD3 SMC1A SMC4 SMPD2 SMS SNX17 SNX19 SNX2 SNX3 SOCS2 SPAG5 SPARCL1 SPINK2 SPINK5 SPN SPRR1B SPRR2B SPRY2 SRPX SSPN ST13 STAR STAT6 STIL STMN2 STX8 SULT2B1 SVIL SYCP2 SYMPK SYNGR1 SYNGR3 SYPL1 SYT17 TACSTD2 TBC1D4 TBC1D5 TCF21 TCOF1 TEAD4 TECR TGFBR3 TGM1 TGM3 TGM5 THRB TIMELESS TJP1 TK1 TM9SF2 TMEM106C TMEM8B TMPO TMPRSS11D TMT1A TOB1 TOM1 TOP2A TOPBP1 TPD52L1 TPMT TPSAB1 TPSB2 TRAF2 TRAF4 TRAIP TRIM13 TRIM16 TRIO TRIP13 TSC22D3 TSG101 TSPAN31 TSPO TTF2 TTK TUBB2A TUSC2 TXNIP TYMS UBAP2L UBE2B UBE2C UBE2D3 UBE2S UBL3 UCN UGP2 UQCR11 UQCRB UQCRQ USO1 USP46 UST VAMP2 VAMP3 VAMP5 VAT1 VSNL1 VWA5A WARS1 WASF3 WBP4 WDHD1 WDR76 WFS1 WNT4 WT1 YWHAZ ZBTB16 ZBTB7B ZFP36 ZNF134 ZNF135 ZNF185 ZNF415 ZNF426 ZNF43 ZNF85 ZNF91 ZNF93 ZW10 ZWINT
